Paper: PMC9433717
Source: Rummagene, which extracts columns of genes from supplementary tables. Genes are given as human symbols even where the study used another organism, and not in the table's order.

Column: Table_1.XLSX-Table_S1-Unnamed_4
Caption: as VUS in the SHaRe (N = 103) and Walsh_2017 (N = 14) datasets (**Supplementary Table S7**)  HCM-associated VUS used in the study  Click here for additional data file
Genes (56): ACTC1 ACTN2 AKAP9 ANK2 CACNA1C CACNB2 CALR3 CASR CAV3 CSRP3 DES DMD DNAAF3 DSP EYA4 FKRP GAA GLA HCN4 ILK JPH2 JUP KCNJ8 LAMA4 LAMP2 MAP2K2 MYBPC3 MYH6 MYH7 MYL2 MYL3 MYLK2 MYOM1 MYOZ2 MYPN NEXN PDLIM3 PKP2 PRKAG2 PTPN11 RAF1 RBM20 RYR2 SCN5A SOS1 TCAP TMEM43 TMPO TNNC1 TNNI3 TNNT1 TNNT2 TPM1 TRIM63 TTN VCL

Column: Table_1.XLSX-Table_S2-Unnamed_4
Caption: as VUS in the SHaRe (N = 103) and Walsh_2017 (N = 14) datasets (**Supplementary Table S7**)  HCM-associated VUS used in the study  Click here for additional data file
Genes (37): ABCC9 ACTC1 ANKRD1 BAG3 CASQ2 CAV3 CHRM2 DES DMD DSG2 DSP DTNA FHL2 GATAD1 JPH2 JUP LAMA4 LDB3 MYBPC3 MYH6 MYH7 MYL2 MYL3 MYPN NEBL NEXN PKP2 PRDM16 PRKAG2 RBM20 RYR2 SCN5A TMEM43 TNNI3 TNNT2 TPM1 TRDN

Column: Table_1.XLSX-Table_S3-Unnamed_4
Caption: as VUS in the SHaRe (N = 103) and Walsh_2017 (N = 14) datasets (**Supplementary Table S7**)  HCM-associated VUS used in the study  Click here for additional data file
Genes (34): ACTC1 BAG3 CASQ2 DMD DSC2 DSG2 DSP FHL2 GATAD1 GLA JUP LAMA4 LDB3 MYBPC3 MYH6 MYH7 MYL2 MYPN NEBL NEXN PKP2 PRDM16 RAF1 RBM20 RYR2 SCN5A SGCD TMEM43 TNNI3 TNNT2 TPM1 TRDN TTR VCL

Column: Table_1.XLSX-Table_S4-Unnamed_4
Caption: as VUS in the SHaRe (N = 103) and Walsh_2017 (N = 14) datasets (**Supplementary Table S7**)  HCM-associated VUS used in the study  Click here for additional data file
Genes (21): CHRM2 CSRP3 ILK JPH2 KCNJ8 MYBPC3 MYH6 MYH7 MYL2 MYL3 MYLK2 MYOM1 MYPN NEXN RAF1 TMPO TNNI3 TNNT2 TPM1 TRIM63 TTN

Column: Table_1.XLSX-Table_S5-Unnamed_4
Caption: as VUS in the SHaRe (N = 103) and Walsh_2017 (N = 14) datasets (**Supplementary Table S7**)  HCM-associated VUS used in the study  Click here for additional data file
Genes (10): ACTN2 CSRP3 ILK MYBPC3 MYH7 MYOM1 NEXN TPM1 TRIM63 TTN

Column: Table_1.XLSX-Table_S7-Unnamed_4
Caption: as VUS in the SHaRe (N = 103) and Walsh_2017 (N = 14) datasets (**Supplementary Table S7**)  HCM-associated VUS used in the study  Click here for additional data file
Genes (8): ACTC1 MYBPC3 MYH7 MYL2 MYL3 TNNI3 TNNT2 TPM1
